Paper: PMC11209228
Gene lists read by software from the paper's tables and supplementary files (Rummagene). Names were converted to human gene symbols, whatever the organism studied; row order is not kept.

Column: vetsci-11-00238.nxml-Table_1-Gene_Name
Genes (25): ACTL8, CDH2, CMTM7, GBE1, GBP6, HACE1, IPO11, KRT13, MMP3, PAIP2B, PFKFB3, PTPN11, RAP1GDS1, RPUSD2, S100A2, SH3KBP1, SLC43A1, TGM2, TIMP1, TMPO, TRAFD1, TSPAN4, UCHL1, UPK1B, ZNG1A
